Paper: PMC13668603
Source: Rummagene, which extracts columns of genes from supplementary tables. Genes are given as human symbols even where the study used another organism, and not in the table's order.

Column: Table1.xlsx-cd3_dmc-gene_name
Genes (190): A4GALT, ADGRA3, ADGRE2, ADGRG2, AMT, ANK3, ANKFN1, ANKFY1, APH1B, AQP1, ARMC3, ATXN7L1, BANF2, BPIFB1, BPIFB3, C10orf105, C13orf42, C17orf107, C19orf25, C1orf159, C2CD2, CACNA1C, CALN1, CASZ1, CATSPERQ, CCT8, CCT8L2, CDH13, CELF3, CFAP74, CFAP97D2, CHRNA5, CHRNA7, CLIP1, CLPTM1L, CNTN6, CRLF2, CUEDC1, CXCL12, DAB2IP, DBNDD2, DHFR, DISP3, DMRT1, DOC2B, DRAXIN, DSG1, DYSF, EBF3, ECEL1, EMX2, ESYT3, FAM171A1, FAM217A, FARS2, FOXC1, FOXN1, FPR3, GALNTL6, GATAD2A, GIPR, GJA1, GK2, GORASP2, GPR135, GPR139, GPR6, GRB10, GRIP2, HDAC4, HMX3, HTRA3, IL15RA, JPH3, KALRN, KATNA1, KCNF1, KCNIP1, KCNK7, KCNMA1, KLHL33, KRT36, LBR, LCN9, LHX6, LIMCH1, LPA, LRFN4, MAP3K7CL, MAP3K8, MDGA2, MFN1, MLIP, MLNR, MORF4L1, MRPS23, MTARC2, MYO15B, MYO5B, MYPOP, NFIX, NHP2, NRXN3, NT5M, NTSR1, NUPR2, OLIG3, OSCAR, PAFAH1B1, PARP1, PCSK4, PDZRN3, PGAM5, PGGHG, PGM1, PHACTR3, PITPNA, PLCH2, PON3, PPP1R14A, PPP1R1C, PPP2R2C, PPP5C, PRAMEF10, PRLHR, PRSS54, PSG11, PTPN12, PTPRU, PVRIG, RAB31, RALGDS, RARB, RAX, RBFOX1, RBFOX3, RGS9, RMDN1, RND3, RNF133, RNF175, RNF213, RNF7, RUSC2, S100A14, SAMD4A, SEMA3F, SH2B3, SH3BP2, SKI, SKOR1, SLC22A11, SLC39A12, SLC6A11, SLC7A2, SLITRK5, SPATA13, ST6GAL1, STUM, SULF1, SULT1C2, TAFA5, TBL2, TCFL5, TEX48, TIPE1, TMCC3, TMEM125, TMEM132D, TMEM204, TMEM229B, TMEM240, TMEM242, TMEM254, TRIM67, TRMT9B, TTC6, TTYH2, UACA, UBAP1, ULBP3, UNC50, UPF2, USP29, WNT7A, WSCD1, ZFAND2B, ZMAT4, ZNF44, ZNF678

Column: Table1.xlsx-cd3_dmr-gene_name
Genes (1391): AAK1, AATF, ABAT, ABCD4, ABCG8, ABHD12, ABTB3, ACACB, ACADS, ACAN, ACIN1, ACKR5, ACO1, ACP6, ACSF3, ACSL1, ACSM4, ACTBL2, ACTL8, ACTRT2, ACVR1B, ACY1, ADAM11, ADAMTS14, ADAMTS17, ADAMTS2, ADAMTSL1, ADAMTSL4, ADARB2, ADCK1, ADCY10, ADCY3, ADCY5, ADCY7, ADCYAP1R1, ADD1, ADGRA2, ADGRL2, ADISSP, ADORA2B, ADRA2C, ADSS1, AGAP1, AGAP3, AGPAT4, AHR, AHRR, AIF1L, AIM2, AK3, AK9, AKAP11, AKR1B15, AKTIP, ALCAM, ALDH1A2, ALDH1B1, ALDH3B1, ALDH3B2, ALG13, ALK, ALOX15B, ALPK1, AMHR2, AMPD2, AMPH, AMY1C, ANGPT4, ANK1, ANK2, ANK3, ANKFN1, ANKH, ANKRD11, ANKRD18A, ANKRD46, ANKRD6, ANKRD63, ANP32E, ANXA10, AOC1, AP1S3, AP2S1, API5, APOH, APOL5, AQP12A, ARHGAP12, ARHGAP22, ARHGAP28, ARHGAP40, ARHGAP8, ARHGEF3, ARID1B, ARID5B, ARK2C, ARL4C, ARMC9, ARRB1, ASAH2B, ASAP1, ASAP3, ASB13, ASCL2, ASF1A, ASPG, ATG4C, ATL2, ATP10D, ATP11A, ATP12A, ATP13A4, ATP1B1, ATP2A3, ATP2B2, ATP2C2, ATP6V0E1, ATP6V1B1, ATP8B1, ATP8B2, ATP9A, ATXN1, ATXN7L1, AUTS2, AVP, AXDND1, B3GALT1, B4GALNT3, BAIAP2L1, BARX2, BATF, BBS12, BCL2, BCL2L14, BCL7A, BCL9, BCL9L, BEAN1, BEST3, BFSP1, BICC1, BMERB1, BMF, BMP4, BMP6, BMPER, BMPR1B, BNIP1, BRD4, BRF1, BRI3, BRINP1, BSDC1, BSN, BTBD17, C10orf105, C14orf132, C16orf82, C17orf113, C19orf12, C1QL4, C1QTNF5, C20orf141, C2CD4B, C3orf18, C3orf52, C4BPB, C6, C6orf141, C9, C9orf152, C9orf72, CA14, CA6, CACNA1A, CACNA1B, CACNA1H, CACNA2D1, CACNG3, CACTIN, CADM1, CALCA, CALCOCO2, CALN1, CAMK2A, CAPG, CAPN8, CAPN9, CAPSL, CARD14, CARNS1, CASP12, CASP8, CASS4, CASZ1, CBLN2, CCDC102A, CCDC126, CCDC158, CCDC167, CCDC178, CCDC188, CCDC42, CCDC73, CCDC8, CCL17, CCNY, CCR4, CCSER2, CCT2, CCT4, CCT8L2, CD177, CD2, CD300A, CD3E, CD46, CD5, CD99, CDC14B, CDC20, CDC37, CDC42BPA, CDCA7, CDH4, CDHR2, CDK3, CDK5RAP1, CDX2, CDX4, CDYL, CEACAM21, CELA1, CELF1, CELF5, CELSR1, CELSR2, CEMIP2, CENPN, CEP126, CEP162, CEP20, CERS4, CES1, CFAP300, CFAP46, CFAP90, CFL2, CHCHD10, CHML, CHP1, CHST3, CIAO3, CIBAR2, CKM, CKS2, CLCA1, CLCN3, CLDN3, CLEC20A, CLEC2D, CLINT1, CLIP3, CLSTN2, CMC1, CMKLR1, CMKLR2, COBL, COG2, COL13A1, COL15A1, COL16A1, COL9A3, COMTD1, CORO6, CPNE7, CPNE8, CPSF3, CPXM1, CR1L, CRACDL, CRACR2B, CRB3, CREB3L3, CREB5, CREG1, CRLF3, CRMP1, CSE1L, CSMD2, CSPG4, CTCFL, CTLA4, CTNND1, CTSB, CTSL, CTSO, CTTN, CTTNBP2, CTU1, CTXN2, CUL1, CUX1, CWC22, CXCR4, CXCR5, CYB561D1, CYB5R4, CYP11B2, CYP17A1, CYP26B1, CYP4F12, CYTH1, DAAM1, DAB1, DACH1, DACT1, DAGLA, DAPK3, DAPP1, DBNDD1, DBNDD2, DCAF16, DCBLD1, DCK, DCLK3, DCPS, DCST2, DCTD, DCTN1, DDOST, DDX10, DDX4, DEFA5, DEFB110, DEFB115, DEFB118, DEFB121, DEGS2, DENND2B, DET1, DEXI, DGKZ, DHCR7, DHODH, DHX37, DIP2A, DIP2C, DIRAS1, DIRAS2, DLC1, DLGAP1, DLX6, DMBT1, DMRT1, DMRTB1, DNAH5, DNAH9, DNAI2, DNAJB12, DNAJB7, DNASE1L2, DNM1L, DNMBP, DNMT1, DOCK1, DOCK8, DOK4, DOK7, DPH7, DPP10, DPP6, DPPA3, DPYSL2, DSN1, DST, DUOXA1, DUSP5, DYNC2I1, DYNC2LI1, DYSF, E2F7, EBF1, EBNA1BP2, ECHDC1, ECM1, ECRG4, ECT2L, EDNRA, EEIG2, EFCAB10, EFHD1, EFNA2, EFR3A, EGFL7, EHMT1, EIF2B5, EIF3H, ELF2, ELF4, ELL, ELOF1, EMB, EML2, EMX2, EN1, ENG, ENKUR, ENPP5, ENPP7, ENTPD3, ENTPD8, ENY2, EPB41L4A, EPHA3, EPHX3, EPOP, ERAP2, ERCC1, ERCC8, ERGIC1, ERICH3, ERLIN1, ERMN, ERN1, ERVV-2, ESM1, ESR1, ESRRG, ETV5, ETV6, EXT2, EYA4, EYS, F7, FAIM, FAM107B, FAM117A, FAM124A, FAM133B, FAM170B, FAM171A1, FAM178B, FAM217A, FAM229A, FAM246C, FAM3B, FAM78B, FAM86B2, FANCA, FARS2, FAXC, FBLN2, FBN3, FBXL2, FBXL20, FBXL7, FBXO17, FBXO21, FBXW11, FCHO1, FCMR, FGD5, FGF5, FGF9, FGFBP1, FKBP3, FKBP4, FLG2, FLNC, FMC1-LUC7L2, FMN2, FMO1, FNBP1, FNDC3B, FOXI1, FOXL1, FOXL3, FOXP1, FOXP4, FOXQ1, FRAT2, FRG2, FRG2B, FRG2C, FRMD1, FRRS1, FRY, FSAF1, FSHR, FTCDNL1, FYN, FZD10, G6PC2, GABBR2, GADD45A, GAL3ST4, GALNT2, GALNT9, GALNTL6, GAS6, GATA3, GBP3, GBP6, GCNT3, GDF10, GEMIN6, GFRA1, GFRA2, GFRA4, GGACT, GJA8, GJB6, GJB7, GLIS1, GLT1D1, GLUD2, GMFG, GNGT2, GOLT1A, GP1BB, GPR12, GPR150, GPR171, GPR180, GPR183, GPR55, GPR78, GPR84, GRAMD1B, GRB10, GRHL1, GRHL2, GRHL3, GRIA1, GRIK4, GRIN2B, GRM3, GSDMA, GSTA4, GTF3C5, GYPE, HAAO, HAPLN2, HAUS8, HBS1L, HCRT, HCRTR2, HDGFL1, HDIP1, HELT, HES2, HESX1, HIC1, HIF1A, HIF1AN, HIP1, HIP1R, HLF, HMBS, HMCN2, HMG20A, HNRNPA1, HOXA1, HOXB6, HPCAL1, HPF1, HPGD, HS3ST2, HSD17B1, HSD17B11, HSD3B1, HSH2D, HTR3A, HYOU1, IBTK, ICAM5, ID4, IFITM10, IFNGR1, IFT27, IGFL3, IKZF3, IL12RB1, IL16, IL17REL, IL1R2, IL23R, IL36R, IL37, INO80B, INPP4A, INPP5D, INSL3, INTS10, IPCEF1, IQCK, IRAK2, IREB2, ISOC1, ITGA5, ITIH2, ITLN1, ITPKC, ITPRIP, IYD, IZUMO1R, IZUMO4, JAK1, JCAD, JPH3, JUP, KANK4, KAZN, KBTBD12, KCMF1, KCNB2, KCNH2, KCNJ14, KCNJ15, KCNK17, KCNN2, KCNN3, KCNQ1, KCNQ2, KCNQ3, KCNT1, KCP, KCTD20, KCTD4, KHDC1, KIAA0930, KIAA1217, KIAA1549L, KIAA1671, KIF17, KIRREL1, KLF13, KLF3, KLF7, KLHDC7A, KLK2, KLK8, KNCN, KPNA2, KRT14, KRT38, KRT8, KRT80, KRTAP12-2, KRTAP5-11, KSR1, LAMA5, LAMB1, LAMP1, LAMTOR4, LAT2, LATS1, LBX2, LCK, LCLAT1, LCN9, LDB2, LDLRAP1, LEF1, LEP, LEUTX, LFNG, LGALS8, LGMN, LGR6, LHFPL2, LIAT1, LIFR, LIMA1, LIMS2, LINGO1, LIPG, LMNB2, LMO1, LOXHD1, LOXL1, LOXL2, LPAR1, LPAR2, LPL, LRAT, LRCH1, LRFN1, LRFN2, LRIT2, LRP12, LRP5, LRPPRC, LRRC30, LRRC8A, LRRTM3, LRTM2, LSM11, LSM14A, LSM14B, LSM4, LTBP4, LYN, LYRM2, MAB21L3, MAD1L1, MAD2L2, MAEA, MAFB, MALRD1, MAP1LC3A, MAPK13, MAPK8IP2, MARCHF1, MARK2, MAST1, MAT2B, MATK, MB, MBD3L1, MBD5, MBP, MC2R, MC5R, MCTS2, MCUB, MDFI, MED17, MEMO1, MEPE, METTL6, MFAP4, MGAT1, MIIP, MILR1, MINAR1, MKRN2OS, MLLT3, MLPH, MMADHC, MMEL1, MMP27, MOB2, MORF4L1, MPHOSPH9, MPRIP, MRPL45, MRPS22, MRPS24, MRTFA, MS4A4A, MS4A8, MSANTD4, MSI2, MTCH2, MTDH, MTG1, MTHFD1L, MTMR2, MTSS1, MTX3, MYH10, MYO10, MYO15A, MYO16, MYO18B, MYO7A, MYO7B, MYORG, MYRIP, MYT1L, N4BP3, NAALADL2, NABP1, NADK, NBEAL1, NCF2, NCK2, NCMAP, NCOA5, NCR3, NEDD4L, NEIL2, NEURL4, NEUROD4, NFATC2, NFIA, NIPSNAP3B, NKX6-2, NLGN1, NLRP1, NLRP10, NLRP4, NLRP6, NOC3L, NODAL, NOG, NOL4L, NOPCHAP1, NPAS3, NPHP1, NPLOC4, NPY, NR5A2, NRARP, NRCAM, NREP, NRG3, NRIP2, NRP1, NRXN3, NSMAF, NSUN3, NSUN5, NT5DC1, NT5DC4, NTPCR, NTRK1, NUB1, NUDT12, NUDT2, NUP205, NXNL1, NXPH1, NXPH4, NYAP2, OAF, OAT, OBSCN, ODF1, OLAH, OLFM1, OLFML2B, OLFML3, OPALIN, OPRM1, OPTC, OR13C5, OR13J1, OR4K1, OR4N2, OR4X1, OR51E1, OR56A3, OR6S1, OR6T1, OR7C2, OR7D4, OR8B8, OR8D1, OSBPL10, OSBPL11, OSBPL3, OSGIN2, OTOA, OTOP1, OTOP3, OTUB1, OTUB2, OVGP1, OVOL1, OXNAD1, P2RX5, P2RY11, P2RY6, PACRG, PAFAH1B1, PALM, PAPPA2, PARD3, PARP1, PARP12, PASK, PAX7, PBX1, PCDHGA12, PCMTD2, PCNP, PCP4, PCSK5, PDE2A, PDE4B, PDE4C, PDE8A, PDGFRL, PDK3, PDLIM1, PDS5A, PELI2, PER3, PFKFB3, PGGHG, PGM3, PGR, PHACTR1, PHC1, PHF11, PHF19, PHYHIP, PHYKPL, PID1, PIGL, PIK3CB, PIP, PIP5KL1, PITPNC1, PKP1, PLA2G4C, PLCE1, PLCH2, PLD1, PLEC, PLEK2, PLEKHA5, PLEKHA6, PLEKHG3, PLEKHG4B, PLEKHH3, PLIN2, PLK2, PLSCR2, PLXNA2, PMFBP1, PMIS2, POC1A, PODXL, POLD4, POLL, POM121L2, POU2AF1, PPFIBP2, PPIAL4C, PPL, PPM1B, PPP1CC, PPP1R13L, PPP1R14A, PPP2R1B, PPP2R2A, PPP2R2C, PPP4R2, PPP5C, PPP6R2, PPP6R3, PRKAG3, PRKCE, PRKCG, PRKG1, PRLHR, PRMT6, PRND, PRORP, PRR15, PRR20E, PRR27, PRRX2, PRSS33, PRSS36, PRSS50, PRXL2A, PSAPL1, PSAT1, PSMA1, PSMD2, PTHLH, PTMA, PTPN1, PTPN11, PTPN3, PTPRD, PTPRR, PTPRZ1, PTTG2, PUM1, PUM3, PURG, PYGB, PYY, QDPR, QRSL1, R3HDM4, RAB15, RAB20, RAB30, RAB36, RAB7B, RABGAP1L, RAD9B, RAET1L, RAI2, RAPGEF1, RAPGEF5, RARB, RASA3, RASGRF1, RASL11A, RASSF2, RASSF7, RAVER2, RB1, RBFOX1, RBFOX3, RBM11, RBM15, RBMS1, RCAN1, RCBTB1, RCVRN, RDH10, RDH11, RDH8, REG3G, RFK, RFPL2, RFX3, RGL1, RGMA, RGPD8, RGS21, RGS7, RGS7BP, RGS9, RHAG, RHOBTB2, RHOV, RIMS1, RIMS4, RIPK4, RNASE4, RNF152, RNF182, ROCK1, RORB, RPA2, RPEL1, RPGRIP1, RPL10L, RPL31, RPN1, RPRD1A, RPS15A, RPS28, RPS6KA5, RPTOR, RSAD2, RSRC1, RTN4, RUNX1, RUNX2, RXRA, RXRG, S100A7, SAMD9, SAMHD1, SASH1, SAXO6, SBF1, SCHIP1, SCML4, SCN1B, SCN2B, SCO2, SCRN1, SCRN3, SCYGR8, SDR16C5, SEC14L1, SEC14L5, SEC16B, SECISBP2, SELENOV, SEM1, SEMA4D, SEMA5B, SEPTIN4, SEPTIN6, SERHL2, SERINC5, SERPINA1, SERPINA2, SERPINA5, SERPIND1, SERPINI1, SF3B2, SGCG, SH2B2, SH2D4B, SH3PXD2A, SH3PXD2B, SH3TC1, SHB, SHH, SHISA9, SHKBP1, SIGLEC15, SIGLEC8, SIGLECL1, SIRAL1, SIRT1, SKI, SLC13A4, SLC14A1, SLC15A3, SLC16A8, SLC17A9, SLC1A6, SLC1A7, SLC22A12, SLC22A3, SLC29A4, SLC2A1, SLC2A6, SLC30A8, SLC35D2, SLC35E2B, SLC35E3, SLC37A3, SLC45A3, SLC46A1, SLC47A1, SLC4A4, SLC5A3, SLC5A6, SLC6A3, SLC71A1, SLC75A1, SLC7A10, SLC8A3, SLC9A9, SLCO1A2, SMAD3, SMAD6, SMARCD2, SMIM1, SMIM28, SMIM39, SMOC2, SMPD3, SMTN, SMU1, SMURF2, SNAP23, SNUPN, SNX9, SOD3, SORBS2, SORCS1, SORCS2, SOX14, SOX5, SOX9, SP4, SPACA9, SPADH, SPART, SPATA13, SPATA18, SPATA3, SPATA31D1, SPATA31E1, SPATA45, SPECC1, SPOCK1, SPON1, SPRY3, SPTBN1, SPTLC3, SPTSSA, SPX, SRCIN1, SRPK2, SRSF5, SSC5D, SSUH2, ST18, ST3GAL3, ST8SIA1, ST8SIA3, STAC, STARD4, STAT1, STC1, STEAP1B, STEAP2, STIP1, STK10, STK17A, STK32B, STK32C, STMN2, STMP1, STOML1, STPG2, STRADA, STX6, SUCLG2, SULF2, SULT2B1, SULT4A1, SULT6B1, SUMO3, SUN5, SUOX, SUPT3H, SVIL, SVOPL, SYCP1, SYN3, SYNE3, SYNGR2, SYNM, SYNPO, SYS1, SYT5, TACC2, TADA1, TAF3, TAP2, TARBP1, TARS3, TAS2R39, TBC1D10A, TBC1D22A, TBC1D30, TBC1D8, TBX21, TCEA3, TCERG1L, TCF20, TCF7L1, TCTN3, TDRD1, TECR, TECTA, TEF, TEK, TENM4, TENT5B, TERF1, TERT, TESMIN, TESPA1, TEX9, TGFBR3, TGOLN2, THBD, THNSL2, THOP1, THRB, THSD4, TIMD4, TKFC, TLCD4, TLE1, TLE3, TLE4, TLK1, TLL1, TLR1, TM9SF4, TMC1, TMCO4, TMED5, TMEM120A, TMEM123, TMEM128, TMEM14B, TMEM169, TMEM176B, TMEM207, TMEM245, TMEM45A, TMEM53, TMEM63A, TMEM9, TMSB10, TNFRSF13B, TNFRSF18, TNFRSF4, TNFRSF8, TNFRSF9, TNIP1, TNN, TNS4, TOM1L1, TOMM7, TOX, TP53I11, TP53INP2, TRABD2A, TRAF3, TRAK1, TRIM34, TRIM61, TRIM69, TRIM71, TRIM8, TRMU, TRNT1, TRPC3, TRPM8, TSNARE1, TSPAN14, TSPAN3, TTC38, TTC9, TTLL6, TTYH3, TUBA1A, TWIST2, TXNDC5, UBE2F, UBE2H, UBE2QL1, UBR4, UCMA, UCN, UCN3, UGGT2, UGT1A4, UGT8, UNC5A, UNC93A, UNC93B1, UPP1, USP1, USP29, USP31, VASH1, VAT1, VAV3, VIPR2, VN1R4, VOPP1, VRK1, VSX1, WDPCP, WDR3, WDR31, WIPF1, WNT10B, WSCD1, WSCD2, XAF1, YBX1, YIF1B, YWHAE, YWHAG, ZBBX, ZBTB16, ZC3H12D, ZC3H18, ZCCHC24, ZDHHC11, ZDHHC15, ZDHHC19, ZFP36L1, ZFP64, ZFPM1, ZFYVE9, ZKSCAN7, ZMYND11, ZNF232, ZNF286A, ZNF287, ZNF331, ZNF354C, ZNF365, ZNF414, ZNF44, ZNF48, ZNF521, ZNF577, ZNF592, ZNF644, ZNF648, ZNF652, ZNF654, ZNF680, ZNF716, ZNF750, ZNF783, ZNF792, ZNF85, ZNF892, ZNF99, ZNHIT3, ZNRF4, ZSCAN2, ZZEF1

Column: Table1.xlsx-cd3_dmp-gene_id
Genes (166): ADA2, AEBP1, ARHGEF33, ATP2C2, BRD4, BTNL9, C19orf53, C1R, C20orf141, C4BPB, C5AR1, CACNB2, CARNS1, CCDC183, CD177, CD1E, CD300A, CD44, CDK12, CELF3, CFLAR, CHRM5, CHST6, CIMAP3, CIRBP, CMKLR2, COL5A3, COXFA4L2, CSF3, CST9, CXCR5, CYP3A7, CYP4F11, CYP4F12, DAPL1, DCLK3, DCTN1, DHX37, DIAPH1, DKK4, DNAH6, DNASE1L2, DRC2, DUSP14, ECM1, ENTPD3, EPB41L1, ERBB4, ERGIC3, FBF1, FCHO1, FHL1, FN3K, FOXI1, FOXO3, GCK, GDAP1, GRID2IP, GSN, H3C6, HHAT, HIF1AN, HIPK3, HLF, HOXB6, HPS4, IDNK, ILDR1, INTS3, KCNH2, KRT81, KRTAP12-2, KRTAP5-5, L1TD1, LAMC3, LAT2, LCE1F, LEMD1, LFNG, LILRB3, LIMCH1, LIX1, LOC122539214, LRRTM4, LY86, MB, MCCD1, MEF2D, MGST3, MMP11, MRPL34, MRTFA, MSI2, MTMR7, MYB, MYO18A, MYO3A, NANOS2, NFIX, NHS, NRCAM, NUDT22, OCIAD2, OR2A14, OR2AE1, OR51G2, ORAI2, OSBP2, OTOGL, OTUB1, PALM3, PAX4, PCDHB10, PCDHB16, PGGHG, PIGB, PKD1L2, PKIG, PLA2G6, PLEKHG7, PPARGC1A, PPP2R2A, PYURF, RAB27A, RABGAP1L, RARA, RGS7, RHBDL3, RHOJ, RNF182, RNF215, ROBO2, ROBO4, ROM1, SCYGR1, SEC14L3, SELENOV, SELL, SHQ1, SLC52A2, SNRNP35, SORD, SPIDR, SRC, TAP2, TBC1D25, TBPL2, TCN2, TMEM176A, TMEM278, TMEM91, TRIM46, TRPV6, TTC39A, TTR, TYROBP, UCMA, UCN, UPF2, UTS2R, VNN1, WDR72, WDR93, ZNF169, ZNF784, ZNF99

Column: Table1.xlsx-cd3_dmp-gene_name
Genes (165): ADA2, AEBP1, ARHGEF33, ATP2C2, BRD4, BTNL9, C19orf53, C1R, C20orf141, C4BPB, C5AR1, CACNB2, CARNS1, CCDC183, CD177, CD1E, CD300A, CD44, CDK12, CELF3, CFLAR, CHRM5, CHST6, CIMAP3, CIRBP, CMKLR2, COL5A3, COXFA4L2, CSF3, CST9, CXCR5, CYP3A7, CYP4F11, CYP4F12, DAPL1, DCLK3, DCTN1, DHX37, DIAPH1, DKK4, DNAH6, DNASE1L2, DRC2, DUSP14, ECM1, ENTPD3, EPB41L1, ERBB4, ERGIC3, FBF1, FCHO1, FHL1, FN3K, FOXI1, FOXO3, GCK, GDAP1, GRID2IP, GSN, H3C6, HHAT, HIF1AN, HIPK3, HLF, HOXB6, HPS4, IDNK, ILDR1, INTS3, KCNH2, KRT81, KRTAP12-2, KRTAP5-5, L1TD1, LAMC3, LAT2, LCE1F, LEMD1, LFNG, LILRB3, LIMCH1, LIX1, LRRTM4, LY86, MB, MCCD1, MEF2D, MGST3, MMP11, MRPL34, MRTFA, MSI2, MTMR7, MYB, MYO18A, MYO3A, NANOS2, NFIX, NHS, NRCAM, NUDT22, OCIAD2, OR2A14, OR2AE1, OR51G2, ORAI2, OSBP2, OTOGL, OTUB1, PALM3, PAX4, PCDHB10, PCDHB16, PGGHG, PIGB, PKD1L2, PKIG, PLA2G6, PLEKHG7, PPARGC1A, PPP2R2A, PYURF, RAB27A, RABGAP1L, RARA, RGS7, RHBDL3, RHOJ, RNF182, RNF215, ROBO2, ROBO4, ROM1, SCYGR1, SEC14L3, SELENOV, SELL, SHQ1, SLC52A2, SNRNP35, SORD, SPIDR, SRC, TAP2, TBC1D25, TBPL2, TCN2, TMEM176A, TMEM278, TMEM91, TRIM46, TRPV6, TTC39A, TTR, TYROBP, UCMA, UCN, UPF2, UTS2R, VNN1, WDR72, WDR93, ZNF169, ZNF784, ZNF99

Column: Table1.xlsx-cd14_dmc-gene_name
Genes (140): A4GALT, ACACB, ACTL7A, ACTR3C, ACVR2A, ADCY5, ADGRB2, ADGRG6, AGXT2, ALPL, ANKLE2, ANKRD24, ANKS6, ARFGAP3, ARHGAP24, ATP2A3, ATP6V0A4, BCAS4, C19orf81, CAMK2A, CAPZB, CCDC126, CDCP1, CDH20, CFAP46, CIMIP1, CLDN24, CLEC18B, CMA1, COL25A1, COL27A1, COL7A1, CPEB1, CRH, CROCC, CYRIA, DBNDD1, DDX53, DHX30, DISP3, DNAJB12, DOC2A, DUOXA1, EFNB1, EGFL7, ESR1, FOXD2, FRMD3, FTCD, FUT4, GABBR2, GAREM2, GINS2, GIPR, GNA11, GPRIN2, GRAMD4, GRIP1, GSG1L, GSN, HHIPL1, HIF3A, HMCN2, IFFO2, IL10RB, IL2RB, ISG20, ITGB1, KCNH5, KCNJ12, KCNJ6, KCNS1, LIPK, LRRC3B, LSM14A, LYZL1, MAD1L1, MAD2L2, MAGI1, MEGF11, METTL6, MICOS10-NBL1, MLH1, MMP16, MRPL36, MTPN, MYO7A, MYT1L, NDRG1, NIPA2, NUDT14, OOSP2, OR10W1, PAX2, PDHX, PIWIL1, PLCH2, PRKCE, PRLHR, PSG5, PTPRZ1, RASGEF1C, RMDN1, RPP40, RPS6KL1, RSU1, SACK1H, SEC16A, SEZ6L, SKI, SLC12A7, SLC29A4, SLC4A2, SMYD2, SORCS2, SRGAP1, SSBP3, STK32C, TBC1D16, TEX29, TLR10, TMEM100, TNS3, TRAF1, TRIM6, TRPC7, TUBGCP6, UPK1B, VIL1, WIPF1, WNK2, XYLB, ZBED1, ZBTB24, ZFYVE28, ZMAT4, ZNF467, ZNF479, ZNF761, ZNF850

Column: Table1.xlsx-cd14_dmr-gene_name
Genes (1154): A4GALT, AARS2, ABCG1, ABCG5, ABHD12, ABR, ABTB1, ACACB, ACOT2, ACSBG1, ACSF3, ACTL7A, ACTL7B, ACTL8, ACTL9, ACTN1, ACTR5, ACTR6, ADA, ADA2, ADAM23, ADAM8, ADAMTS17, ADCY2, ADCY5, ADCYAP1R1, ADGRA1, ADGRG1, ADGRG2, ADGRL1, ADGRL2, ADPRH, ADRA1A, ADRA1D, ADRB1, ADRB2, ADRM1, AEBP2, AFF3, AFG2A, AGAP2, AHCYL2, AHRR, AHSG, AK4, AKAP17A, AKR7A3, ALCAM, ALG5, ALPI, AMBN, AMBP, AMOTL2, AMZ1, ANAPC4, ANGPTL2, ANK1, ANKFN1, ANKLE2, ANKRD16, ANO5, AOX1, AP5B1, APBB2, APOBEC3A, APOL3, AQP12A, AQP7B, AQP9, ARFGAP3, ARFGEF2, ARHGAP22, ARHGAP24, ARHGAP8, ARHGEF10L, ARHGEF17, ARHGEF4, ARHGEF7, ARID1B, ARID5B, ARL5C, ARL8A, ARMC1, ARMCX1, ARPC2, ASAP2, ASB2, ASIC2, ASPDH, ASPNAT, ATP10B, ATP12A, ATP13A1, ATP2A3, ATP8B1, ATP8B4, ATP9A, ATPAF2, AURKAIP1, AUTS2, AXL, B3GAT1, B4GALNT3, BAIAP2L2, BANK1, BARX2, BATF, BBS10, BBS4, BCHE, BCKDK, BCL2L14, BCORL1, BDH1, BDNF, BHLHA9, BICDL1, BIN1, BIRC6, BMERB1, BMP7, BMP8A, BMPR1B, BPHL, BSG, BTBD7, BTF3, BTN2A2, BUB3, C10orf105, C11orf68, C12orf42, C13orf46, C16orf82, C1QL4, C1QTNF9, C2, C21orf58, C2CD4C, C3orf62, C4orf51, C5, C7orf57, C9orf153, CABLES1, CACNA1S, CACNB2, CACNB4, CALB2, CALML5, CALN1, CAMK1G, CAPZB, CARD11, CARMIL3, CAT, CCDC144A, CCDC152, CCDC166, CCDC170, CCDC197, CCDC8, CCN6, CCSER1, CD164, CD1B, CDC42EP3, CDC7, CDCA4, CDCA7L, CDH2, CDH22, CDH26, CDH4, CDIN1, CDK12, CDT1, CDYL2, CEACAM21, CELF3, CELSR1, CELSR3, CEMIP, CENPM, CEP104, CEP85, CEP89, CFAP68, CHADL, CHRNA6, CHST15, CHURC1-FNTB, CIITA, CIMIP1, CIMIP2C, CIZ1, CKB, CLCC1, CLCN5, CLDN14, CLEC12A, CLEC19A, CLIC5, CLINT1, CLTCL1, CLUH, CMTM6, CMTM7, CNKSR1, CNTN4, CNTNAP2, COA5, COBL, COL15A1, COL8A1, COL9A3, CORO7, CPAP, CPED1, CPNE9, CPSF2, CRB2, CREB3L2, CREB5, CREG2, CRLF2, CRMP1, CROCC, CRTC1, CRYBG2, CRYM, CSF1R, CSF2, CSMD1, CSNK1D, CSNK1G3, CST1, CSTF2, CSTF2T, CT47A1, CTAGE9, CTDSPL, CTIF, CTNNA2, CTNNB1, CTNNBL1, CWC22, CXCR4, CXorf51B, CYP26A1, CYP26B1, CYP2B6, CYP4F12, CYP4F2, CYRIB, CYTH1, CYTL1, DAG1, DBNDD2, DCBLD1, DCDC1, DCLK1, DCUN1D1, DENND4C, DESI2, DIAPH1, DLG1, DLX3, DMKN, DMRT1, DNAH5, DNAJA3, DNAJC1, DNM1L, DOCK10, DOK7, DPP6, DPY19L2, DPYSL5, DRAP1, DRD1, DRD2, DRD5, DST, DTNA, DUSP8, DYDC2, DYNLT1, EDF1, EDN3, EFCC1, EFNA5, EGFLAM, EGLN1, EHF, EHMT1, ELAPOR2, ELFN2, ELL, ELMO1, EMC10, EMC2, ENG, ENPP2, ENTPD1, EPHB2, EPHB3, EPHX1, EPOP, EPS8L3, ERAP2, ERBB3, ERMP1, ESRRG, ETFBKMT, ETV6, EXD3, EXOC4, EXOSC10, EXT1, EXTL1, F11, F12, F13B, FA2H, FABP6, FAM107A, FAM135B, FAM168A, FAM194C, FAM216B, FAM53A, FAM78B, FAM9C, FANCL, FAR2, FASLG, FASN, FAT1, FBXW8, FDX1, FEZF2, FGF18, FGF19, FGF6, FGGY, FHOD3, FKBP10, FKBP7, FKBP9, FLT1, FLT3LG, FLT4, FMN1, FNDC3B, FNIP1, FOXN3, FOXO4, FRRS1, FSTL3, FSTL5, FTL, FTMT, FUNDC1, FXYD6, FZD2, GAB2, GABBR2, GABRA5, GABRB2, GABRG2, GALNT14, GALNT15, GALNT17, GAS7, GCH1, GCNT1, GCNT2, GCNT3, GDF10, GEM, GFRA1, GGACT, GGTLC1, GIMAP8, GINS4, GLI3, GLUD2, GM2A, GMDS, GMNC, GNAL, GNAQ, GNAZ, GNG4, GNL3L, GNS, GOLM1, GORASP2, GPM6A, GPR139, GPR32, GPR55, GPR84, GPRIN2, GRAMD4, GRB10, GRHL3, GRID2IP, GRIN1, GRIN2A, GRIP1, GRK7, GUCA2B, GYG1, H4C6, HADH, HAL, HAMP, HAO1, HARS1, HEATR1, HECA, HECTD4, HES5, HHAT, HIF1A, HIF1AN, HIPK2, HJURP, HK3, HMCN2, HMGA2, HMX1, HOXA10-HOXA9, HPN, HPS6, HS3ST2, HSD17B8, HSDL2, HSH2D, HTR3A, HTRA1, HTRA3, IFFO2, IFI27L2, IFI44L, IFITM5, IGFBPL1, IKBKG, IL10RB, IL1A, IL21R, IL22, IL23R, IL27, IL3RA, ILDR1, INPP5E, INSR, INSYN2B, IP6K3, IPO5, IQGAP2, IQSEC1, ISCU, ITGA8, ITGAE, ITGB1, ITGB6, ITPR1, IYD, JAG2, JAK3, JDP2, JMY, JUP, KANK4, KCNAB2, KCNB1, KCND2, KCNE4, KCNG4, KCNIP1, KCNJ12, KCNJ18, KCNK3, KCNMA1, KCTD15, KCTD16, KDM2B, KDM4B, KDM4C, KDM8, KIAA1217, KIAA1671, KIF16B, KIF17, KIF19, KIF26B, KIF7, KLF11, KLF12, KLF13, KLF3, KLHDC7A, KLHDC8B, KLHL13, KLHL29, KLHL32, KMT5B, KPNA7, KRABD3, KRT23, KRT28, KRT6C, KSR1, L1CAM, L3MBTL4, LAIR2, LAMA1, LAMTOR4, LARGE2, LAT2, LBHD2, LDLRAP1, LFNG, LGALS2, LGMN, LHFPL2, LHFPL3, LIMD1, LIN9, LINC02210-CRHR1, LIPK, LITAF, LMO2, LMO4, LONRF1, LPAR3, LPAR5, LRBA, LRCH3, LRCOL1, LRP8, LRRC2, LRRC20, LRRC23, LRRC31, LRRC32, LRRC38, LRRC55, LRRTM2, LRTM1, LSM14A, LSM2, LUZP2, LY75, LYZL1, LZTS2, MAD1L1, MAG, MANBAL, MANF, MAPKAPK2, MARK2, MARK3, MAS1, MAST4, MATCAP1, MATN1, MBTPS1, MC2R, MC4R, MCM2, MCM3, MDFI, MECOM, MED28, MEF2B, MEF2C, MEF2D, MEGF8, MESD, MESP2, METTL6, MFGE8, MGAT5, MICALL2, MKI67, MKNK2, MLNR, MMP11, MMP17, MMRN1, MNAT1, MOB3C, MON2, MORN1, MORN3, MOSPD1, MRAS, MRPL46, MRPS10, MS4A4E, MSANTD1, MSH3, MTA3, MTBP, MTCH2, MTERF4, MUC19, MUC20, MYCT1, MYH11, MYO15B, MYO5A, MYO5B, MYT1L, NAA15, NAA20, NACA2, NARS2, NAXE, NCALD, NCAM2, NCBP3, NCF2, NCOA6, NDRG1, NDUFA12, NEDD4, NEDD9, NEK6, NFE2L2, NFE2L3, NFIA, NFKBIA, NFKBIE, NHERF2, NIBAN1, NIPA1, NKAIN1, NKIRAS1, NKX2-5, NLGN3, NLRC4, NLRC5, NMU, NNMT, NOL4L, NOMO2, NOS2, NOX3, NPS, NRG3, NRIP2, NRP2, NRSN1, NSMCE2, NSUN4, NTM, NTMT2, NTN1, NTRK2, NTRK3, NUBP1, NUDT3, NUP160, NUP93, NYAP2, OAT, OBP2B, OBSCN, OLFM1, OLFM2, OLIG2, ONECUT3, OOSP2, OPRM1, OR14I1, OR1I1, OR2C1, OR4A15, OR4K17, OR51M1, OR52A5, OR5H2, OR5W2, OR6J1, OR6S1, OR9A2, OTOF, OTOGL, OTOR, PACSIN1, PACSIN2, PADI2, PAK4, PALLD, PALM2AKAP2, PARD3, PARP6, PARVB, PARVG, PASK, PAWR, PAX7, PAX8, PCDHGA4, PCGF3, PCP4, PCYT1A, PDCD5, PDE4A, PDGFRL, PDHX, PDIA5, PDIA6, PDLIM4, PDP1, PER3, PFDN2, PFKP, PGBD5, PGCKA1, PGM1, PGPEP1L, PHACTR3, PHLDB2, PI4K2B, PI4KA, PIEZO1, PIEZO2, PIGH, PIK3C2B, PIP4K2A, PIP4K2B, PITPNM3, PLA2G2E, PLEK2, PLEKHF1, PLEKHG3, PLEKHJ1, PLEKHM3, PMFBP1, PNLDC1, PNMA8A, PNPT1, POLM, POLR1A, POLR2K, POLR3B, POM121L12, POTEM, PPARGC1A, PPCDC, PPFIA3, PPP1R17, PPP1R27, PRDM16, PRELID2, PRG3, PRKCD, PRKCE, PRKX, PRR5L, PRSS3, PRTN3, PSD2, PSG9, PSKH2, PSMA6, PSMG2, PTAR1, PTGER2, PTPN1, PTPN3, PTPN5, PTPRA, PTPRC, PTPRE, PTPRJ, PTX4, PWP2, PWWP2B, PXDC1, PYY, QTMAN, R3HDM2, RAB11FIP5, RAB20, RAB30, RAB40C, RAC2, RAD23B, RAD51B, RANGRF, RAPGEF5, RASGEF1A, RASGEF1C, RASL12, RASSF5, RBFA, RBFOX1, RBFOX2, RBFOX3, RBMS3, RBPMS, RBSN, RCAN3, REEP4, RELN, REV1, RFK, RGCC, RGMA, RGPD4, RGS17, RGS21, RGS7, RHEBL1, RHOBTB3, RHOXF1, RIMBP2, RIMKLB, RIMS4, RIN3, RIPK4, RNF180, RNF213, RNF227, ROBO3, RP1L1, RP2, RPF2, RPL11, RPLP1, RPRD1A, RPS29, RPS6KB1, RSU1, RXRA, RYR1, SAR1A, SARDH, SASH1, SAXO1, SBK2, SCAF8, SCAP, SCFD1, SCN4B, SCNN1B, SCOC, SCYL3, SDC4, SDSL, SEC14L3, SEC61G, SECTM1, SELPLG, SENP6, SERPIND1, SEZ6L, SFPQ, SGK1, SGK2, SGMS2, SH2B1, SH2B3, SH3BP4, SH3GL2, SHANK2, SHB, SHISA5, SHISA9, SHOX, SHTN1, SIRPB1, SIX1, SKOR1, SLA, SLC11A1, SLC15A1, SLC15A5, SLC16A13, SLC17A8, SLC17A9, SLC18A1, SLC22A23, SLC22A31, SLC22A4, SLC23A1, SLC25A12, SLC25A38, SLC25A51, SLC28A3, SLC34A1, SLC34A3, SLC35D4, SLC35G3, SLC36A1, SLC38A6, SLC38A8, SLC39A12, SLC4A9, SLC52A3, SLC5A2, SLC7A7, SLC9A1, SLCO3A1, SLFN13, SLFNL1, SMAD2, SMAD9, SMARCD3, SMC3, SMCP, SMIM31, SMOX, SMPD1, SMPD3, SMPDL3B, SMTNL2, SNAI2, SNTG1, SNX20, SNX4, SORBS2, SORCS1, SOX5, SP140L, SPACA1, SPAG9, SPATA13, SPATA25, SPATA31A5, SPEG, SPI1, SPIB, SPIDR, SPIRE1, SPMAP1, SPMIP9, SPR, SPTLC1, SPTLC3, SRC, SRRM5, SS18, ST6GALNAC6, ST8SIA6, STAC, STARD10, STARD8, STARD9, STAT5A, STIP1, STK24, STK32C, STK38L, STOML3, STON2, STRA8, STRN4, STX10, SULF1, SULF2, SULT2B1, SUPT16H, SV2C, SVOP, SYBU, SYNDIG1, SYNM, SYNPO2L, SYT5, SYT7, TAF6, TAF8, TAFA4, TAL1, TALDO1, TAOK2, TARBP1, TAS1R2, TASL, TASP1, TBC1D1, TBC1D14, TBCA, TBPL2, TC2N, TCEAL1, TDRD3, TDRP, TEAD4, TERF1, TEX22, TEX29, TF, TFB2M, TFF2, TFIP11, TGFA, TGFB2, TGFBI, TGFBRAP1, TGM3, TH, THBS3, TIAM1, TINCR, TIPE2, TJP1, TJP3, TLE4, TLE7, TLR10, TMC1, TMC3, TMEM11, TMEM127, TMEM132B, TMEM132D, TMEM158, TMEM233, TMEM236, TMEM33, TMEM40, TMEM63B, TMEM80, TMPRSS12, TMTC1, TNFAIP2, TNFRSF13C, TNFRSF1A, TNFRSF21, TNFSF15, TNNC2, TNR, TNRC6B, TNS3, TOMM40, TOR1AIP1, TOR4A, TP53I11, TPD52L1, TPST2, TPTEP2-CSNK1E, TRABD2A, TRAF2, TREML4, TRIM24, TRIM61, TRIM63, TRIO, TRPM1, TRPM3, TRPM8, TRPV2, TSKU, TSLIG3A, TSPAN2, TSPAN6, TSPO, TSSK6, TTBK2, TTC39A, TTF1, TTLL11, TTYH3, TULP1, TVP23A, TXNDC11, TXNDC5, TXNRD2, UAP1, UBALD2, UBE2E1, UBE2L3, UBE2N, UBR5, UBTD2, UBXN4, UEVLD, UGT2A1, UNC13C, UNC80, UNC93A, USB1, USH1C, USP16, USP33, USP36, USP8, UTF1, UTRN, VAPA, VDAC2, VDAC3, VIP, VIPR1, VOPP1, VPS37B, VPS53, VSIG10, VSX1, VWA2, VWA3B, WDR38, WDR59, WHAMM, WIPI2, WNK3, WNT3, WNT4, WNT7A, WNT8B, XIRP2, XYLB, YTHDF2, ZAP70, ZBTB18, ZBTB38, ZBTB7C, ZC3H18, ZFP36L1, ZFP42, ZHX3, ZNF354A, ZNF467, ZNF469, ZNF484, ZNF568, ZNF611, ZNF644, ZNF675, ZNF716, ZNF787, ZNF800, ZNF808, ZNF823, ZNF831, ZNF862, ZNF93, ZNRF1, ZP4, ZPLD1, ZSCAN31, ZSWIM2, ZXDA, ZXDB

Column: Table1.xlsx-cd14_dmp-gene_name
Genes (100): ADGB, ADGRG1, ADORA1, AP2M1, ARHGAP22, C1QTNF1, C2, C3orf49, C3orf62, CCL3, CDC23, CLPTM1, CMYA5, CORO1A, CORO1B, CRYBG1, CYTL1, DDAH2, DNAJA4, DPP10, EYA1, FANK1, FOXI1, FSCN3, GABRG1, GABRR1, GLP2R, GLUD2, GRB10, HLA-DPB1, HLA-F, HPN, IL18, INPP5F, IQCF3, JAK3, KCNJ8, KCNN4, KIDINS220, KIR2DL4, KRTAP21-1, LBHD2, LENG8, LMBR1L, LTB, LTB4R, LYZ, MBD6, MDFI, MYOG, NAALADL1, NFIA, NHLH2, NHSL2, NPEPL1, OR56A1, OR5AS1, PALM3, PAQR5, PCDHGA4, PSG9, PSKH2, PSME3, QPRT, RGS4, RHBDL1, RHOJ, RPSA, RSPH6A, RYR1, SAMD4B, SAT1, SDAD1, SLC25A25, SLC25A26, SLC25A29, SLC25A5, SLC29A3, SLC2A5, SLC5A1, SLC5A12, SMAD3, SNAPC4, SQOR, SYT11, SYTL3, TBC1D1, TCEAL1, TECTB, TEX29, THRA, TJP3, TMEM213, TPD52, TSPAN7, TUG1, USP11, VOPP1, ZC3H12D, ZNF207

Column: Table6.xlsx-Sheet1-Wnt_related_protein
Genes (200): ADGRA2, ADNP, ALPK2, AMFR, ANKRD6, APC, APP, ASPM, ATP6AP2, ATP6V0C, AXIN1, AXIN2, BBIP1, BCL7B, BCL9, BCL9L, BICC1, CALCOCO1, CAPRIN2, CAV1, CCAR2, CCDC88C, CCNY, CCNYL1, CDC42, CDC73, CELA1, CELSR2, CHD8, CRBN, CSNK1A1, CSNK1D, CSNK1G2, CSNK1G3, CSNK2A1, CSNK2B, CTDNEP1, CTHRC1, CTNNB1, CTNND1, CTR9, CUL3, CYLD, DAAM1, DACT1, DAPK3, DDB1, DDIT3, DDX3X, DEPDC1B, DIXDC1, DKK4, EDNRA, EGR1, EMD, ETV2, EXT1, FAM53B, FBXW11, FBXW4, FGF9, FOXO1, FOXO3, FRAT1, FRAT2, FZD10, FZD3, FZD5, G3BP1, GATA3, GID8, GLI1, GRB10, GRK5, GRK6, GSK3B, HBP1, HDAC1, HESX1, HIC1, HMGXB4, HSP90B1, IFRD1, IFRD2, IFT20, IGFBP4, ILK, JUP, KREMEN1, KREMEN2, LATS1, LATS2, LBX2, LEF1, LGR6, LMBR1L, LRP5, LRRFIP2, MACF1, MAD2L2, MAPK14, MARK2, MDFI, MDFIC, MESD, MLLT3, MYC, NDRG2, NFKB1, NOG, NOTCH1, NR4A2, NRARP, OTUD5, PAF1, PBXIP1, PFDN5, PIN1, PLCG2, PLPP3, PPM1A, PPM1B, PPP1CA, PPP2CA, PRICKLE2, PRKAA1, PTPRU, RAB5A, RAC1, RACK1, RBPJ, RBX1, RECK, RHOA, RNF138, RNF213, RPS12, RTF1, RUVBL1, RYK, SBNO1, SDHAF2, SEMA5A, SFRP2, SHH, SHISA2, SIAH2, SKI, SMAD3, SMAD4, SMAD7, SMARCA4, SMURF2, SNAI1, SNX3, SOST, SOX17, SOX4, SOX9, SRC, STK11, STK4, SULF2, TBL1X, TBL1XR1, TCF7, TCF7L1, TERT, TGFB1, TIAM1, TLE1, TLE2, TLE3, TLE4, TMEM131L, TMEM198, TMEM237, TMEM9, TNFAIP3, TNIK, TNKS, TNKS2, TPBG, TRABD2A, UBAC2, UBE2B, USP34, USP47, USP8, VCP, VGLL4, VPS35, VPS4B, WLS, WNK1, WNT10B, WNT3A, WNT7A, ZEB2, ZRANB1
